Source: Rummagene, which extracts columns of genes from supplementary tables. Genes are given as human symbols even where the study used another organism, and not in the table's order.

Genes (1652): RAB1B ACSL1 ACLY GTPBP4 NDUFV1 TOR3A LSM2 G3BP1 PCYOX1 NOL9 PTDSS1 WDR3 SLC12A2 ARL6IP5 CCT3 UTP14A SF3B3 SLC44A1 PARK7 ACTN1 GLUD1 PES1 FBL NPEPPS LIPA APMAP PRPF8 STT3A RAB18 ERGIC3 HMGB3 CDC5L SRSF3 GLOD4 RANGAP1 RPS23 TMED4 CHD4 CTNND1 RPL7A NAP1L4 HAX1 NUDC BUB3 RABGAP1L DDRGK1 ATP5PO SOAT1 PMPCB MRPL11 RETSAT TOR1AIP1 LPCAT3 ATP1A1 PPA1 NOP56 EFTUD2 NMT1 SLC19A1 MT-ATP6 SRP68 EEF1A2 TPM3 ZFR ALG9 CTSA WDR36 BOP1 UBQLN1 ACACA ANP32B ATAD3B HSD17B11 ME2 NAP1L1 EIF5 RPL8 TXNDC5 DDX21 SSR1 ENDOD1 IPO7 CYB5R1 HNRNPU SCPEP1 SYPL1 PSEN1 RPLP2 GNAQ RCN1 SSRP1 MPST EPRS1 CTPS1 DHODH RPS7 APOO SCO2 SYNGR1 HSDL2 HEBP1 PDIA4 ALG6 NPTN NUDT21 SF3B2 COX4I1 ATP1B1 SDCBP STX12 DUT CCT8 YARS2 HSP90AA1 RTN4 VAPB EIF3A LEMD2 GTF2I PSMD2 NDUFA9 CA2 PRDX4 ERP44 NRBP1 NUDT1 MYO6 RAC1 ADSL CLPB RALA ATG3 CTBP2 PTRH2 LPCAT1 LMNB1 TKT MIPEP HNRNPH2 TOP1 IARS1 LCLAT1 PABPC4 SLC33A1 TXNDC12 RAB11FIP1 KPNA1 TRA2A RPL10 PPP2CB PEBP1 TECR RPL38 HSPA5 NCBP1 SAMM50 EMC1 UFSP2 RPS14 SPTBN1 DAGLB MYBBP1A QSOX2 SCCPDH TIPRL SMC3 POR USP7 APEX1 ANO10 DKC1 LEMD3 RAB14 TIMM17B PSIP1 CAMLG NCEH1 PSMD8 TRABD NUP155 UQCRQ EPB41L3 EEF1A1 BMS1 LETM1 CCT7 SLC25A11 U2AF2 PCNA TAGLN2 ATP2C1 NUP133 GAPDH PCBP2 HEXB IMMT SLC1A5 SYVN1 TIMMDC1 MAN1A1 VAMP7 ATP6AP1 GNL2 HMGB1 SF3A1 BPNT2 MAGED2 MLEC HSP90AB1 SLC29A1 ARL1 ACSL3 STXBP3 PRAF2 NAMPT DHCR7 DARS1 SOD1 EEF1D POLDIP2 SLC6A15 TNPO1 CAPN2 IGF2BP2 G3BP2 AHCY PSMG1 CANX MAP2K1 ALDH1L2 STARD7 MYL6 PCMT1 RPN2 HNRNPA0 MRPS23 SEL1L LAMP1 NUCLEOLIN HDGF CAPZB KIF2A CCT6A CNP VDAC3 MDH1 ATP6V0D1 LONP1 ALYREF SGTA RHEB ATP5IF1 SEC62 IDH3A EIF2S2 SNX2 GRB2 ACSL4 RPLP1 ATP11C ATP6V0C MCCC2 POLRMT DNTTIP2 MRPL12 FDFT1 MMAB ADSS2 BPNT1 CCT5 SUCLA2 DNAJC8 DNAJC13 GOLGA5 PRCP ACTR2 ABCD1 NDUFV2 ABCE1 TMX3 SLC7A11 SLC5A6 SLC25A21 EEF1B2 CD81 APRT PACC1 YWHAB PEX19 UBQLN4 PRPF19 GAR1 YWHAZ SCP2 RPS11 MARCKS MOSPD2 CARS1 SMC2 TMEM33 TBCB MKI67 EIF4A1 SCO1 MCAM PHGDH APP SCAMP1 CHMP4B HYOU1 CORO1C NONO DHX30 NUP205 NOMO1 CGGBP1 DNAJA1 SRRM1 KRI1 PELP1 HNRNPC IGF2R TPM4 BLMH ATXN10 GDPD1 RPL6 VRK1 HADHB RHOA PRPF6 UNC45A KDELR1 SSR3 NKRF NDUFA13 CCDC86 SLC30A6 RAB10 LMAN1 ARMCX3 IPO4 SCARB2 AIFM1 SUPT5H TMED3 CLN6 NOL7 MSH6 RAB35 FUCA2 PPIA RPS5 EIF4H OLA1 CAT CNN3 NSF CYC1 ECHS1 GLA MTAP CYB5A LDHB SKP1 TM9SF3 TMEM41B TOP2A CCDC51 OSBPL8 HNRNPK RANBP2 PFKP SERPINB6 TOE1 NCKAP1 RAB21 RSL1D1 HNRNPUL1 RPS3A ARPC2 TAPT1 MTCH2 ATAD3A ANKLE2 TM9SF1 RBBP4 KCTD12 RDH14 LAMP2 XPOT L2HGDH ADAR CTSC VPS35 SLC35B2 NUP35 TSLIG3A MPHOSPH10 CAP1 RANBP1 HM13 UQCRC2 RABAC1 MBOAT7 SNX1 GSTM3 DNM2 RPL37A CTH SFT2D2 ICMT NDUFS1 SMARCC1 DDX56 COPS6 H1-2 DDX27 ARV1 MTFP1 SNRNP70 SCAMP4 TMTC3 HAT1 TAX1BP1 ADNP H1-4 GNS GSTK1 NOC4L IARS2 M6PR RAB31 SLC25A24 SLC25A22 CPNE3 PGRMC1 ITIH3 SEC61A1 USO1 RPLP0 DCXR CHERP RPL11 RRP9 PGAM5 PARP1 RTN3 EMC10 SLC3A2 AP2M1 DPAGT1 TOMM20 VAT1 ESD TUBB NAA15 CCDC167 PTGES2 TFRC NANS SCAMP3 APOOL CDC42 GCAT KPNA2 MCM7 POLR2E MXRA7 RPS6KA3 ECE1 UBA2 CEPT1 SLC35A4 TIMM23 TMED9 GHITM GLG1 FLNA TMEM65 SUN2 JAGN1 SPTLC1 PSME3 CADM1 PGRMC2 UBE4A ANXA2 SUN1 APOB PARL ETFB EIF2S3 FAF2 UCHL5 ARF4 SQSTM1 NOC3L APH1A ACTN4 RAB2A TMEM160 PKM TOMM40 RAB11A DDX1 PSAT1 TPR PAFAH1B2 TIMM50 RPL3 TMBIM6 TOMM40L MTHFD1L ACP1 GNAS HPRT1 GEMIN4 GPATCH4 DPY19L3 RHOT1 VKORC1L1 TMEM38B SLC38A1 WFS1 TMEM11 UBTF SYNCRIP EIF3C DDX39B RPL28 WDR18 EMC3 HSD17B12 EIF3D UQCRC1 AGTRAP MCM3 SFPQ PPAT GHDC LNPEP DNAJA2 STIP1 PSMB1 TCP1 TUFM CENPV PSMD10 PHB2 EMC2 GNL3 RPS27A HCFC1 PSMC3 SND1 ATP5F1A SFXN1 HNRNPA1 KTN1 COX7A2L DNAJC5 CSE1L RPL34 MFF GPR107 TTYH3 KDSR ETF1 TNPO3 BET1 MTX2 NDUFS8 DHCR24 ABCF1 PRKCSH WDR12 CACYBP AGPAT4 HK1 CYB5B ENPP4 GALNT2 SMARCA5 VAPA PDHA1 PYCR1 TM9SF2 PSMA4 TRIM25 SLC25A3 PTGES3 EEF1G GSTP1 TBL3 MRPL37 SRSF6 COPG1 H1-3 BCS1L ASNS LRRC59 PIGK FLNB PCBP1 MTPAP DBN1 AMFR PSMD1 DLST STX5 DLD COX15 TMEM126A HIBCH RPL13 PRPS1 AAAS IDI1 TEX10 DCTN2 SFXN4 MRPL46 GJA1 STT3B HNRNPR PGD MFSD8 ALDH18A1 ACAT1 CD63 PUF60 PRDX6 RRAGC CLN5 SQLE IPO9 FLOT2 SNRPA VDAC2 TPP1 ATAD1 TSPAN3 CCDC47 TMPPE RAE1 PSMB4 TAMM41 SUB1 NUP210 TUBB4B SYAP1 ATP6V1B2 RHOT2 NUTF2 H1-10 CLPP PIGT EIF4G2 ATP2A2 MCM5 SCFD1 ABCD3 HACL2 TCEAL4 PTPN1 NPC1 ENAH SNRPE FTSJ1 PFN1 SRSF7 PSMD3 TMUB1 FKBP10 ERH NNT SMC4 NOP58 ARCN1 SLC39A7 HNRNPA3 CDS2 VDAC1 BRI3BP MSN RAB5B TXN ATP6V1A ERGIC2 DHRS7 NDUFS3 GSR DCAKD MSMO1 DSP ACBD3 YKT6 RAB7A ENO1 ATP1B3 RRP12 KIF5B DDX54 ABHD16A FMR1 NUP153 NDUFB10 PTDSS2 H2AX ARHGDIA PDIA6 SNRPD3 TES TIMM44 FHL1 SIGMAR1 TOR1A GORASP2 NDUFB4 SRSF5 RNASET2 HMOX2 NSDHL EPB41L2 SV2A TPI1 UBXN4 COMT NFXL1 AHSA1 LAS1L TMED2 DR1 AKAP1 DHX15 FASN ALB P4HB EHD3 DNAJC10 GDAP1 MTHFD1 DARS2 XRCC6 RPL7L1 TMEM70 EMG1 MAVS UCHL1 PDHB SERPINH1 NOL11 GLRX3 CLPTM1L PTBP1 CSDE1 GAA FAR1 UBA1 CLINT1 HNRNPH3 HSPA9 ADPGK U2SURP TOP2B HSPE1 TIMM17A PSMA1 IDH3B RPS3 HMGN2 SLC1A4 THOC2 KARS1 RPL23 SUPT16H LDHA UBAP2L PC DNAJC11 CLIC4 PI4K2A SPCS2 HARS1 PPIH TMX2 MT-CO2 CS MRPL39 EIF3B PNPLA4 HACL1 ILF3 PIGS YIPF3 GNAI1 NUP50 DLAT GCDH SLC25A14 EZR TMEM109 GET3 PEX3 ACADM NOP16 RAN RPS16 CAND1 H2BC18 YME1L1 FKBP8 TTC38 A2M PEF1 PCYOX1L EIF4B RPL29 CPSF7 HEXA SDR39U1 DEK GLMN CEBPZ RO60 PABPC1 TRAM1 CTNNA1 ILF2 RPL10A HSPA4 SPTLC2 MYH9 STRAP SDHC GRWD1 GLS MSH2 MT-ND4 ALG1 GALNT7 STOM BNIP1 ALDH1B1 NDUFAF2 CYP20A1 NEFM ERGIC1 PSME2 ECI1 HMGA1 AGPAT1 PSMC2 YARS1 MTARC1 NDUFB3 RAB32 CISD2 PDIA3 UQCRB RAB24 SUCLG1 ESYT1 PRSS1 DDX17 RUSF1 C1QBP EI24 TRA2B TMOD2 STOML2 SRRM2 SACM1L SULT1A1 DCTPP1 ABHD12 CSNK1G3 FDPS NUMA1 PSMB3 TMEM201 PLS3 ECH1 NDFIP2 DAZAP1 CLCN7 SLC25A1 MTREX HNRNPF STX4 LRRFIP1 MTDH CKB RAP1B PREB BAZ1B RPL35A DNAJC7 ATP5F1B CSNK1A1 EMC7 FUNDC2 PTGR2 EIF4G1 SLC39A14 REEP5 CISD1 HCCS MRI1 CD151 RDH11 XRCC5 UQCRFS1 AP2A1 FASTKD4 TUBA1C LARS1 NOL6 ATP5PD SLC35F2 MRPL45 CYCS ROMO1 SLC25A19 NAPA ERLIN1 RPS18 RBMX DOCK7 TP53I11 ZW10 SRP72 HMOX1 H2BC26 SLC25A17 AGK TSN ETFDH DDX18 KHDRBS1 SRSF11 STIM1 SLC27A4 PNPT1 RPL36 NDUFA11 RPS8 TMEM165 YWHAH FARSB PTCD3 EIF3H GEMIN5 SLC2A1 PITPNB CPD PACSIN2 EMC8 NMNAT1 THEM6 TOMM22 NLRX1 PRXL2A PPT1 CTSB TIMM22 ALG5 ACADVL ABCB7 DDX5 HK2 DNAJC19 MPC2 VPS29 SLC25A36 PLXNB2 COPS4 SNRPB RCN2 CDK1 TPT1 LMAN2 EMD RNH1 RAB13 FIS1 CERS6 SAMHD1 MACROH2A1 GNAI2 RAB3D GLO1 TALDO1 BCAP31 ALDH2 GFM1 PSMB5 PDE12 PSMB7 EIF5B SNX5 PRPF4 ZDHHC6 RPS4X IPO5 ATP6V0A2 FUS EIF3L CLIC1 EIF3F NCSTN HNRNPL SRSF2 CDC50A SMS MCU DAP3 SURF4 YWHAQ IGF2BP3 PRDX1 RPSA CYP51A1 ITGB1 RAB5A ADAM10 GGCX DCD CPVL ATP2B4 ABHD10 IST1 AHCYL1 SSB PSMD11 MRTO4 MACROH2A2 IGF2BP1 RUVBL2 MOGS CBX5 CD47 DPM1 GDE1 NOLC1 EIF3E SSR4 UGGT1 PSMB2 RPL17 COPA IKBIP TTLL12 CARM1 MICOS13 ATP5PB SMARCA4 SLC7A3 HEATR3 FUBP3 NXF1 RPRD1A PLBD2 AFG3L2 SLC27A2 EXOSC7 PSMA7 IK DHRS7B RECQL RPL19 XPO5 UFL1 LBR SRRT AK2 RRP7A PDCD6IP ALDH6A1 PREPL NSUN2 PEX14 ACADL TMCO1 ESYT2 TMEM97 IMPDH2 MTR CPT2 KIF11 COX20 NOC2L EEF2 MPDU1 TEX264 IDH3G RPL23A ST13 NDUFS2 RPL12 DHX36 TMT1B CFL1 PEX16 SUCLG2 RPL18A PSMD13 PRPF40A ERLIN2 LAP3 IRS4 OSTC SLC25A20 GPR180 LTA4H ARFGAP1 PFAS STUB1 ACAA2 OXA1L PSMA5 OPA1 SEC11A ANXA11 TMEM205 CDC37 TMPO MRPS27 TMED1 NUP93 ATP6AP2 RTN1 CLTA EIF5A ABCB10 EIF3G NUP54 PPA2 SCD CSNK2A1 TSPAN6 AIMP1 RPL35 PRKDC RRP1 PRDX3 DNAJC1 NRAS ALG10 REXO4 BRIX1 ETFA NUCB2 CPOX IDH1 MAPRE1 SEC22B ATP5F1C ANXA4 AP1G1 TCOF1 VBP1 URB2 RPL14 RFT1 CLCC1 CHAMP1 RPL13A SNRPD2 BCAS2 HNRNPM CUL4B UGT8 ANXA5 PITRM1 RHOG NARS1 RUVBL1 USP39 RAB9A NENF RCL1 SLC16A1 NUP160 SAFB HMGA2 HP1BP3 MDC1 NACA HSD17B4 MAPK1 PPIF TARS2 VCP NASP TRMT10C RRS1 MCM6 RAB8A SERINC1 HADH THRAP3 OXCT1 RPS12 RDX DDOST NPM1 ARFIP2 OAT ALDH7A1 CHORDC1 FARSA TM9SF4 HNRNPAB RPL18 NOP2 RFC4 PLGRKT HSPH1 GRSF1 ATP13A1 PTMA MAOA TMED10 FUBP1 MBD3 MATR3 WDR6 DNAJB12 SEC31A EBNA1BP2 CALR BAG6 SLC25A13 DDX52 SLC25A32 LMNA MRPS9 LMNB2 ARF3 PRDX5 RPL9 RIF1 MTCH1 RPL21 RPS6 ABCB8 SYMPK CLTC HNRNPUL2 RARS1 RPL27 NIPSNAP1 RPS25 DDX3X SDHD SLC38A2 CAD API5 CAMK2A PRKAR2A MDN1 SLC25A6 RPS10 ATIC ATP5MG DHX9 ATL3 SLC30A5 LIG3 ANP32A OSBPL6 SEC63 CERS1 BUD31 ZMPSTE24 SUMO2 SLC30A7 SLC7A1 RP2 CD9 OCIAD1 GNG12 NCAPD2 FXR1 CDK5RAP3 RPL4 CDK4 GOLIM4 MMUT RPA1 GPT2 RAP2B RPL31 RBM28 PPP6C EPHX1 RPS2 RAB1A SPTAN1 ACTR3 ATP5MF EIF2A RPS19 SCARB1 TMEM135 MCMBP ALDH1A2 TMEM14C PSMD14 PNO1 TARDBP SF3A3 SRP54 STX10 GMPS WDR46 GDI2 RPS20 NAGLU SNRNP200 UQCR10 TMEM106B ACAT2 HSPD1 RBBP7 EDC3 ECI2 MCM4 RPL30 JUP RPF2 ANXA6 COPB1 CAPZA1 OSBP PAICS RPS15A TFAM STX8 SLC25A4 RPP30 TP53 DDX6 CTSD GGH SLC30A9 AIMP2 VKORC1 PSMC1 HS2ST1 AGPS PYCR2 ACAD9 SSBP1 FECH PSAP TMX1 CAPN1 UBAC2 CHCHD3 IQGAP1 RCC2 HADHA RPL26 LSS MT-ND1 NEFL CLPTM1 FKBP4 CDKAL1 TACO1 RPL22 PSMD6 NDUFB6 ERMP1 TBCA PAK1IP1 RPL5 RPS13 NDUFAF4 HRNR UTP6 EIF2S1 TAF15 WARS1 HSDL1 LPCAT2 MIA3 EMC6 NUP85 PRDX2 HNRNPA2B1 STX18 PSMC4 RBM25 PDS5A ASPH CKAP4 PYGL PPP5C GPI DPM3 VTN DSG2 ACIN1 HSD17B10 NUCB1 FXYD6 LMF2 VIM PLOD2 RAB6A TIMCC NAT14 MAGOH HTATSF1 GNPAT SLC35F1 MYADM TMX4 RPL24 YWHAE DIABLO RHBDD2 CCT2 BZW1 AIG1 GANAB OTUB1 BANF1 MGST1 CCT4 TRAP1 ANXA7 PDCD6 SFT2D3 VAMP3 HNRNPH1 LGMN VCL HSP90B1 XRN2 RPN1 UMPS LRRC8C PGK1 SERBP1 GSPT1 RCC1 PPP2R2A CMAS APLP2 MRPL10 RPL15 UBE2M CBX1 SMU1 GLB1 ARL8B RRP1B SLC37A4 WDR43 CERS2 SEC11C ALDOC DECR1 EMC4 GOT2 PXMP2 EIF4A2 ZNF326 RPS27 SGPL1 COPB2 ELAVL1 PIGU HMGCL RPS9 FADS2 COX5B H2AZ2 PSMD12 ALDH3A2 MPV17L2 XPO1 MRPL50 COXFA4 PHB1 GRPEL1 ALDOA NCAPH SHMT2 HSPA8 KHSRP XXYLT1 COPS2 PPP2R1A CRTAP ANP32E REEP4 PREP PLD3 MAGT1 ITM2C AKAP12 SRI RAD23B SPNS1 MGST3 DAD1 RBM4 SCAMP2 AP2B1 RPL7 CALU ERP29 BCAP29 ACTB NCLN SLC25A12 PLRG1 MTA2 LRPPRC CYB5R3 SLC1A3 TMED5 ACO2 HNRNPD PSPC1 TBL2 SDHA CTTN GART TSFM NDUFA10 SNX27 YES1 PAM16 BAIAP2 ASAH1 COX6C FAM162A FEN1 MRPL3 RPL27A PSMA6 ACOT1 SLC16A10 EIF4A3 COX5A GPX8 DDB1 PABPN1 GPAA1 TRIM28 ABCB1 SAR1A MARCKSL1 CDIPT SUPT6H SDHB LUC7L2 SAFB2 NUP98 TCEA1 H1-0 SRSF1 PPIB ACAA1 PMPCA ELOVL5 NT5DC2 SLC7A5 RFC3 FLOT1 ACTR1A NME3 RER1 HINT1 SRPRB PPM1G MIF PDCD11 HEATR1 SRSF9 TMEM43 IDH2 SLC4A7 DEGS1 TLN1 PIGG NUP107 FH TMEM214 PA2G4 DYNC1H1 SLC25A10 MAT2A SEC13 TUBA1B CLPX RBM39 P4HA1 TNPO2 EWSR1 COX7A2 TMEM41A HLA-B PRMT3 SRPK1 FTSJ3 NPC2 DCTN1 BSG EDC4 RPL32 CPSF6 TPX2 MRPL44 AARS1 SMC1A SRM TARS1 NAT10 MYH10 RAB5C ADH5 MT-CO1 YWHAG SAP18 GSTO1 SET SF3B1 MTHFD2 PRMT5 GBA1 ATP6V0A1 USP5 TMT1A DCTN3 RNF13 SLC25A5 YBX1 RPL36A BCLAF1 GPD2 KPNB1 MDH2 MCM2 AKR1B1
Column: SC-012-D1SC01360B-s004.xlsx-C_Probe_Total_Reporter_Ion-Unnamed_3

Paper: PMC8188597 (part 2 of 2)
